Paper: PMC7936210
Source: Rummagene, which extracts columns of genes from supplementary tables. Genes are given as human symbols even where the study used another organism, and not in the table's order.

Column: main.nxml--Symbol
Caption: upregulation of genes, while blueness represents downregulation of genes compared with the control group. **Table 3**  Effect of vitamin E and omega-3 fatty acids on ileal relative gene expression (fold change1)Starter VEGut nutrient transportSLC15A1SLC3A1SLC7A1SLC1A3SLC5A1SLC2A2SLC2A5FABP2GALNT2Gut hypoxia, oxidative stress and inflammationMUC2IFNGLITAFCXCR1CRHHSPB7GPX7SELENOOCA3AIL1BSELEExtracellular matrixCOL4A1
Genes (24): LITAF, SELENOO, CRH, FNTA, GPX7, HMGB1, SLC2A5, RPL4, COL4A1, MUC2, ANPEP, IFNG, GALNT2, SLC1A3, SLC3A1, IL1B, SLC5A1, SLC7A1, CXCR1, FABP2, HSPB7, SLC2A2, SLC15A1, SELE
